Paper: PMC10926210
Source: Rummagene, which extracts columns of genes from supplementary tables. Genes are given as human symbols even where the study used another organism, and not in the table's order.

Column: main.nxml-Table_2-Gene; main.nxml-Table_3-Gene
Genes (12): ABO, C4BPB, F11, F12, F2, F5, FGG, GP6, KNG1, STXBP5, TC2N, VWF
